Gene lists read by software from the paper's tables and supplementary files (Rummagene). Names were converted to human gene symbols, whatever the organism studied; row order is not kept.

Genes (14): CA1, CA10, CA11, CA12, CA13, CA14, CA2, CA3, CA4, CA5A, CA6, CA7, CA8, CA9
Column: 41598_2022_Article_13602.nxml--Endophytic_fungi
Caption: in liquid culture, the endophytes released 9- 90% of Taxoids into their media (Table **5**)  Intracellular and extracellular contents and percentages of taxans release from isolated endophytic fungiCA1CA2CA3CA4CA5CA6CA7CA8CA10CA9CA11CA12CA13CA14CA15CA16CA17CA18

Paper: PMC9174271
